Paper: PMC10629159 (part 1 of 3)
Gene lists read by software from the paper's tables and supplementary files (Rummagene). Names were converted to human gene symbols, whatever the organism studied; row order is not kept.

Column: 40478_2023_1673_MOESM8_ESM.xlsx-NCH1425_scr_shRNA-Gene_Symbol
Caption: To further correlate the increased K03**8**  Additional file 8. Differentially expressed genes exclusive to NCH1425 expressing the EMP3 shRNA
Genes (155): ACTBL2, ADAMTS9, AGPAT4, AK2, ALDH3A2, ALDOC, ANGPT1, ANGPTL4, ANKRD50, APMAP, APOE, ARHGAP26, ARMC2, ARRDC4, ASAH1, ATG14, B4GALT6, BLCAP, BMP4, BNIP3, C3AR1, CA9, CABIN1, CAPN6, CCDC39, CCK, CD55, CDCA2, CDON, CEP76, CILK1, CITED2, CLEC2B, CMTM8, CRABP2, CSMD3, CTSB, CTSZ, CYSTM1, DPYSL2, DPYSL4, EEF1AKMT3, EEIG2, ELN, ENO2, EPHA5, ERO1A, EXTL3, EYA1, FAM107B, FAM13A, FAM162A, FBL, FDFT1, FEZ1, FN1, FOLR1, FST, GALNT14, GALNT7, GAP43, GNG4, GPC4, GPI, GPNMB, GPR146, GRIA3, GRPR, HERC3, HILPDA, HMGCS1, HMOX1, HOXA13, HSD17B14, IGFBP5, IL7R, ITGA8, ITPKB, IVD, JAZF1, KCNMA1, KCTD9, KIAA0040, LEPROTL1, LOX, LRP2BP, LURAP1L, LY6K, MAN2A2, MAP2K1, MED30, MEST, MRPL34, MXI1, MYLK, NAA10, NDRG1, NMUR2, NR1D2, NRN1, NTRK2, NXPE2, OR5A2, P3H2, PCNT, PCYT1B, PDC, PGK1, PLAAT3, PLCXD1, PNMA2, PPP1R3B, PRG4, PRKCH, PRRG4, PTX3, RAB20, RAPH1, RASSF2, RETREG2, ROPN1L, SAMD13, SAMD3, SCN1B, SEL1L3, SEMA3E, SIX4, SLC1A3, SLC35D2, SNCAIP, SNTB1, SPP1, STX3, SYT7, TCAF2, TMEM120B, TMEM123, TMEM127, TMEM33, TMEM9B, TNC, TOX3, TUBGCP3, TXNIP, UQCRFS1, USP37, VKORC1, WDR45B, WDR54, WIPI1, YARS2, ZMYND8, ZNF774, ZNF780A, ZSWIM6

Column: 40478_2023_1673_MOESM8_ESM.xlsx-NCH1425_EMP3_shRNA-Gene_Symbol
Caption: To further correlate the increased K03**8**  Additional file 8. Differentially expressed genes exclusive to NCH1425 expressing the EMP3 shRNA
Genes (110): A2M, ABCA1, ADGRG1, AFF3, APMAP, APOE, ARHGAP26, ARHGAP42, ARRDC4, B3GALT1, BDKRB1, CA2, CAPN6, CCDC57, CD55, CDC25A, CILK1, CSMD3, CYSLTR2, DHCR24, DOCK10, EEIG2, ELN, ENPP5, EPHA5, ESD, FBXO5, FEZ1, GALNT14, GBP2, GCNT3, GNG4, GPC4, GPI, GPR160, GPT2, GRB10, GTF2IRD2B, H1-2, H1-5, H2AC15, H2AC4, H2AC8, H2BC11, H2BC17, H2BC26, H3C2, H4C4, HAS2, HSD17B14, IGF2, ITGA3, KCTD11, KIAA0040, KIF11, LURAP1L, MAD2L1, MAN2A1, MCM4, MMP13, MYLK, NFIA, NMUR2, NPW, NTRK2, OLFML2B, OR4F3, OR5T1, PCK1, PDE1A, PDGFRL, PM20D2, PNOC, POLE2, PRLR, PRSS3, PTX3, QPRT, RAPH1, RGS10, ROPN1L, RUNX1, SAMD9L, SAT1, SBSPON, SCN1B, SDSL, SEMA3E, SETBP1, SLC16A9, SLC25A39, SLC36A4, SLC37A1, SMAD6, SMYD3, SOX5, SRP72, STAT2, SULT1C2, TDRKH, TFRC, TNC, TOX3, TPRG1, TUBGCP3, VASN, YOD1, ZNF226, ZNF250, ZNF527

Column: 40478_2023_1673_MOESM8_ESM.xlsx-DEGs_exclusive_to_EMP3_KD-Gene_Symbol
Caption: To further correlate the increased K03**8**  Additional file 8. Differentially expressed genes exclusive to NCH1425 expressing the EMP3 shRNA
Genes (80): A2M, ABCA1, ADGRG1, AFF3, ARHGAP42, B3GALT1, BDKRB1, CA2, CCDC57, CDC25A, CYSLTR2, DHCR24, DOCK10, ENPP5, ESD, FBXO5, GBP2, GCNT3, GPR160, GPT2, GRB10, GTF2IRD2B, H1-2, H1-5, H2AC15, H2AC4, H2AC8, H2BC11, H2BC17, H2BC26, H3C2, H4C4, HAS2, IGF2, ITGA3, KCTD11, KIF11, MAD2L1, MAN2A1, MCM4, MMP13, NFIA, NPW, OLFML2B, OR4F3, OR5T1, PCK1, PDE1A, PDGFRL, PM20D2, PNOC, POLE2, PRLR, PRSS3, QPRT, RGS10, RUNX1, SAMD9L, SAT1, SBSPON, SDSL, SETBP1, SLC16A9, SLC25A39, SLC36A4, SLC37A1, SMAD6, SMYD3, SOX5, SRP72, STAT2, SULT1C2, TDRKH, TFRC, TPRG1, VASN, YOD1, ZNF226, ZNF250, ZNF527

Column: 40478_2023_1673_MOESM3_ESM.xlsx-BioID2_Analysis-Unnamed_32
Caption: Mass spectrometry analysis of streptavidin pull-downs identified a total of 217 EMP**3**  Additional file 3. Perseus analysis of the BioID2 mass spectrometry data
Genes (797): AAK1, ABCC1, ABCE1, ABCF2, ABCF3, ABI1, ABI2, ACACA, ACADM, ACADVL, ACLY, ACO1, ACOT7, ACSL3, ACSL4, ACTB, ACTG1, ACTN1, ACTN4, ACTR1A, ACTR2, ADD1, ADD3, ADRM1, ADSL, AFDN, AFG3L2, AGFG1, AGPS, AHCYL1, AHNAK, AHNAK2, AHSA1, AIMP1, AIMP2, AKAP12, ALCAM, ALDOA, ALYREF, ANKFY1, ANLN, ANPEP, ANXA1, ANXA5, AP2A1, AP2A2, AP2B1, AP2M1, AP2S1, AP3B1, AP3M1, APBB1, APMAP, APOL2, ARCN1, ARF4, ARF6, ARFGAP1, ARFGAP3, ARFGEF2, ARHGAP1, ARHGAP35, ARL1, ARPC3, ASPH, ASS1, ATAD3A, ATL3, ATP1A1, ATP1B3, ATP2A2, ATP2B1, ATP2B4, ATP5F1A, ATP5F1B, ATP5F1C, ATP5MG, ATP5PB, ATP5PO, ATP6V1A, ATP6V1H, ATXN10, ATXN2L, AXL, BASP1, BICD2, BLTP3B, BSG, BZW1, CAD, CALD1, CAMK2D, CAND1, CANX, CAP1, CAPN1, CAPN2, CAPNS1, CAPRIN1, CAPZA1, CAPZA2, CAPZB, CAST, CAV1, CAVIN1, CCDC47, CCDC88A, CCT2, CCT3, CCT4, CCT5, CCT6A, CCT7, CCT8, CD109, CD2AP, CD44, CD47, CDK5, CDV3, CERS2, CFL1, CHEK1, CHMP4B, CIP2A, CIRBP, CKAP4, CKAP5, CLGN, CLIC1, CLINT1, CLPTM1, CLTA, CLTC, CNDP2, CNN3, CNOT1, CNOT12, CNOT2, CNOT3, CNOT9, COLEC12, COLGALT1, COPA, COPB1, COPB2, COPE, COPG1, COPG2, COPS2, COPS4, COPZ1, CORO1C, CPD, CPNE1, CPT1A, CRTAP, CRYBG3, CSDE1, CSE1L, CSPG4, CTBP1, CTNNB1, CTNND1, CTPS1, CTSD, CTTN, CUL5, CYB5R3, CYC1, CYFIP1, DAB2, DAG1, DARS1, DBNL, DBT, DCTN2, DDB1, DDOST, DDX1, DDX39A, DDX3X, DDX5, DDX6, DECR1, DENND4C, DHX29, DHX9, DLAT, DLD, DLST, DNAAF5, DNAJA1, DNAJB1, DNAJC13, DNM1L, DNM2, DOCK10, DOCK7, DPYSL2, DPYSL3, DSG1, DVL2, DYNC1H1, DYNC1I2, DYNC1LI1, DYNC1LI2, DYNLL1, ECE1, EEF1D, EEF1G, EEF2, EFHD2, EFTUD2, EGFR, EHBP1, EHD1, EHD2, EHD4, EIF2B3, EIF2S1, EIF3B, EIF3E, EIF3F, EIF3H, EIF3I, EIF3L, EIF3M, EIF4A1, EIF4B, EIF4G1, EIF4G2, EIF4G3, EIF6, ELOVL1, EMD, ENO1, EPB41L2, EPB41L3, EPG5, EPHA2, EPRS1, EPS15, EPS15L1, ERBIN, ERC1, ERGIC1, ERLIN1, ERLIN2, ESYT1, ESYT2, ETFA, EWSR1, EXOC2, EXOC3, EXOC4, FAM114A1, FAM114A2, FAM3C, FAM91A1, FARSA, FARSB, FASN, FCHO2, FERMT2, FKBP15, FKBP8, FLNA, FLNB, FLOT1, FN1, FNDC3B, FUBP3, FUS, G3BP1, G3BP2, G6PD, GALK1, GALNT2, GALNT7, GANAB, GAPDH, GART, GCN1, GET3, GFPT1, GIGYF2, GLG1, GLMN, GMPPA, GMPS, GNAI2, GNB2, GOLGA2, GOLGA4, GOLIM4, GPAA1, GPN1, GTF2I, HACD3, HADHA, HAUS6, HDLBP, HEATR1, HLA-A, HLA-B, HM13, HNRNPA2B1, HNRNPC, HNRNPF, HNRNPH1, HNRNPK, HNRNPM, HNRNPU, HOOK3, HPRT1, HSP90AA1, HSP90AB1, HSP90B1, HSPA5, HSPA8, HSPA9, HSPB1, HSPD1, HSPH1, IARS1, IDH2, IGF2R, ILF2, ILF3, ILK, IMMT, IMPDH2, IPO4, IPO5, IPO7, IPO8, IPO9, IQGAP1, ITGA2, ITGA3, ITGA5, ITGAV, ITGB1, ITGB5, ITSN2, JUP, KANK2, KARS1, KHSRP, KIAA0319L, KIAA1217, KIF13A, KIF5B, KLC1, KNTC1, KPNA2, KPNB1, KPRP, KTN1, LARS1, LASP1, LDHA, LDHB, LGALS1, LIMA1, LMNA, LMNB1, LMNB2, LPXN, LRBA, LRP1, LRPPRC, LRRC59, LSM14A, MAGEC1, MAP1B, MAP2K3, MAP4, MAP4K4, MAPK1, MAPRE1, MARCKS, MAT2A, MAVS, MCCC1, MCCC2, MCM3, MCM4, MCM5, MCM6, MCM7, MMP14, MON2, MRE11, MRPS22, MSN, MT-CO2, MTHFD1, MVP, MYH9, MYL6, MYO1C, MYOF, NACA, NAP1L1, NARS1, NAV1, NCDN, NCEH1, NCKAP1, NCLN, NDUFS1, NDUFS2, NDUFS3, NIBAN1, NIBAN2, NOC2L, NOMO1, NONO, NOTCH2, NPC1, NPEPPS, NSF, NSFL1C, NT5E, NUCLEOLIN, NUDC, NUDT21, NUP107, NUP153, NUP155, NUP188, NUP205, NUP214, NUP93, OAT, OGT, OPA1, OSBPL11, OSBPL8, OXSR1, P3H1, P4HA1, P4HB, PABPC1, PABPC4, PACS1, PAICS, PAK2, PALLD, PALM2AKAP2, PARVA, PC, PCBP1, PCBP2, PCCA, PCCB, PCNA, PDCD6, PDHB, PDIA3, PDIA6, PDLIM1, PDLIM5, PDXDC1, PEAK1, PFKL, PFKM, PFKP, PGK1, PGM3, PGRMC2, PHACTR4, PHB1, PHB2, PHGDH, PHLDB1, PICALM, PIGK, PIGS, PIK3C3, PKM, PLEC, PLIN3, PLOD1, PLOD2, PLPP3, PLS3, POLDIP3, PPFIA1, PPFIBP1, PPIA, PPL, PPP1CA, PPP1R12A, PPP1R18, PPP2CA, PPP2R1A, PPP2R2A, PPP2R5D, PPP4R1, PRDX1, PRDX6, PRKACA, PRKAR1A, PRKAR2A, PRKDC, PRMT1, PRPF19, PSD3, PSMA4, PSMC1, PSMC2, PSMC3, PSMC4, PSMC5, PSMC6, PSMD1, PSMD11, PSMD12, PSMD13, PSMD2, PSMD3, PSMD4, PSMD5, PSMD6, PSMD8, PSME1, PSME2, PSME3, PTBP1, PTPN1, PTPN14, PTPN23, PUF60, PUM1, PYGB, RAB10, RAB11FIP5, RAB14, RAB1A, RAB1B, RAB21, RAB23, RAB27B, RAB3GAP1, RAB3GAP2, RAB5A, RAB5C, RAB6A, RAB7A, RAB8A, RACK1, RAI14, RALA, RALB, RAN, RANBP2, RANBP9, RANGAP1, RAPH1, RARS1, RASSF8, RBBP4, RBBP7, RBM14, RBMX, RBSN, RCN2, RECQL, RELCH, REPS1, RFC4, RFC5, RIC8A, RIN1, RNH1, ROBO1, RPA1, RPL11, RPL12, RPL23, RPL30, RPL38, RPL9, RPLP2, RPN1, RPN2, RPS11, RPS12, RPS14, RPS15A, RPS16, RPS17, RPS18, RPS19, RPS20, RPS3, RPS3A, RPS4X, RPS5, RPSA, RRAS, RRAS2, RSU1, RTCB, RTN4, RTRAF, RUVBL1, RUVBL2, S100A10, SACM1L, SAMHD1, SCAMP3, SCFD1, SCFD2, SCRIB, SCYL2, SDHA, SEC13, SEC22B, SEC31A, SEC61A1, SEPTIN10, SEPTIN11, SEPTIN7, SEPTIN9, SERBP1, SERPINH1, SF1, SF3A1, SF3A3, SF3B1, SF3B2, SF3B3, SFPQ, SFXN1, SFXN3, SH3BP4, SH3GL1, SH3KBP1, SLC16A3, SLC1A5, SLC25A11, SLC25A12, SLC25A13, SLC25A24, SLC25A3, SLC25A5, SLC2A1, SLC35B2, SLC38A2, SLC3A2, SLC7A5, SLK, SMC2, SMC4, SNAP29, SNRNP200, SNRPD3, SNTB1, SNTB2, SNX1, SNX2, SNX5, SNX6, SNX9, SPAG9, SPART, SPTAN1, SPTBN1, SPTLC1, SPTLC3, SQOR, SQSTM1, SRP54, SRPRB, SSR1, STAT1, STAT3, STEAP3, STIM1, STIP1, STMN1, STOML2, STRAP, STRN, STRN3, STT3A, STX12, SUCLA2, SURF4, SYNCRIP, SYNJ1, SYNJ2, TAB1, TAF15, TAGLN2, TARDBP, TBC1D15, TBC1D5, TBCD, TBL1XR1, TCP1, TECR, TELO2, TFRC, THY1, TIMM44, TIMM50, TJP1, TJP2, TKT, TLN1, TM9SF2, TM9SF3, TMED10, TMEM165, TMEM33, TMEM43, TMF1, TMOD3, TMPO, TMX3, TNPO1, TOMM40, TOMM70, TP53BP2, TPD52L2, TPI1, TPM4, TPP1, TRIM25, TRIM28, TRIO, TRIOBP, TRIP11, TRIP13, TUBA1B, TUBA1C, TUBA4A, TUBB, TUBB3, TUBB4B, TUBB6, TUBGCP2, TUFM, TXN, UACA, UBA1, UBAP2L, UBE4A, UBR4, UFL1, UGDH, UNC45A, UPF1, UQCRC2, USO1, USP10, USP5, UTRN, VAPA, VARS1, VAT1, VCL, VCP, VDAC1, VDAC2, VIM, VPS35, VPS45, VPS50, VPS51, VPS52, VPS53, WASF2, WASHC3, WASHC4, WASHC5, WDR11, WLS, XPO1, XPO7, XPOT, XRCC5, XRCC6, YIF1B, YWHAB, YWHAE, YWHAQ, YWHAZ, ZC3HAV1, ZFYVE16, ZW10, ZYX

Column: 40478_2023_1673_MOESM3_ESM.xlsx-EMP3_TagRFP--Unnamed_10
Caption: Mass spectrometry analysis of streptavidin pull-downs identified a total of 217 EMP**3**  Additional file 3. Perseus analysis of the BioID2 mass spectrometry data
Genes (110): ACAD9, ACADSB, ACP2, ADAM9, AGFG2, AIFM1, ALDH7A1, APBB2, APOB, APPL1, ARFIP2, ATG9A, ATP13A3, ATP2C1, ATP5ME, ATP7A, BAIAP2, BNIP2, BRAT1, CD151, CD276, CDC42BPB, CDC50A, CDH2, CHMP7, DCPH1, DLG1, DNAJC11, EMP3, EPB41L1, EPDR1, ERGIC3, ERH, FLRT2, GAB1, GHDC, GJA1, GLB1, GNS, GPAT4, GPR176, HACL2, HLA-C, IL6ST, ITGA6, KDSR, LAMTOR1, LLGL1, LRIG1, LRRC8A, MAN2B1, MFN2, MINK1, MMS19, MRC2, MYADM, NCAM2, NDUFV3, NECTIN3, NF2, NRM, PANX1, PCDH7, PFN2, PIKFYVE, PLBD2, PSEN1, PSMA1, PTPRJ, RAB13, RAB27A, RFT1, RHOG, RPS6KC1, SLC12A2, SLC20A1, SLC20A2, SLC30A1, SLC38A1, SLC39A14, SLC4A7, SLCO4A1, SNAP23, SNX17, SNX8, SORT1, STARD3NL, STX10, STX3, STX8, SUN2, TAP1, TAP2, TENM3, TMCO4, TMEM237, TMEM245, TULP3, UQCR10, VAMP7, VASN, VEPH1, VIPAS39, VPS26B, VTI1B, WDR13, WDR48, WDR7, ZDHHC5, ZFYVE9

Column: 40478_2023_1673_MOESM3_ESM.xlsx-EMP3_GAP-TagRFP--Unnamed_10
Caption: Mass spectrometry analysis of streptavidin pull-downs identified a total of 217 EMP**3**  Additional file 3. Perseus analysis of the BioID2 mass spectrometry data
Genes (70): ACADSB, ACP2, AIFM1, ALDH7A1, AP1M1, APPL1, ARFIP2, ATP2C1, ATP5ME, ATP5PD, BECN1, BNIP2, CHMP6, CLCC1, CYRIB, DHX15, DNAJC11, EIF2B5, EMP3, EPDR1, ERH, FYCO1, GLB1, GOLM2, GPAT4, GPD2, HMGA1, HNRNPA0, HSD17B12, LAMTOR1, MAN2B1, MFN2, MMS19, MRC2, NDUFB10, NDUFV1, NDUFV3, NNT, OSTC, PIKFYVE, PLD3, PSMA1, RAB35, RABGAP1, RPS6KC1, RRM2, RUFY1, SCAMP2, SERPINE2, SLC20A1, SMAP1, SNX29, SNX8, SORT1, STARD3NL, SUN2, TAP1, TJP1, TMED4, TPD52L2, UVRAG, VAMP7, VDAC3, VIPAS39, VPS26B, VTI1B, WDR13, WDR7, WDR91, ZFYVE9

Column: 40478_2023_1673_MOESM3_ESM.xlsx-EMP3_N47A_TagRFP--Unnamed_10
Caption: Mass spectrometry analysis of streptavidin pull-downs identified a total of 217 EMP**3**  Additional file 3. Perseus analysis of the BioID2 mass spectrometry data
Genes (168): ACAD9, ACBD3, ACP2, ADAM9, AGFG2, AIFM1, AKAP10, ALG2, ALG3, ANKRD27, APBB2, APPL1, ARFIP2, ATP13A3, ATP1B1, ATP2C1, ATP6AP1, ATP6V1B2, ATP7A, ATP9A, BAIAP2, BNIP2, BRAT1, CANT1, CD151, CD276, CD70, CDC42BPB, CDC50A, CDH2, CDH6, CLNS1A, CNNM3, CNTNAP1, CTNNAL1, DAGLB, DCPH1, DDR2, DLG1, DNAJC7, EMC2, EMP3, EPB41, EPB41L1, EPDR1, FAM177A1, FAP, FHIP1A, FIBP, FLRT2, FRS2, GAB1, GCC1, GHDC, GJA1, GNS, GPR176, HACL2, HEG1, HLA-A, HLA-C, HLA-DRA, HSDL1, ICMT, IL6ST, ITGA4, ITGA6, KDSR, LAMTOR1, LLGL1, LPCAT3, LRIG1, LRRC8A, MAN2B1, MAP4K2, MFN2, MINK1, MRC2, MRPL14, MYADM, NCAM2, NDUFA12, NDUFB9, NDUFV2, NECTIN3, NF2, OCRL, PACSIN2, PANX1, PCDH7, PDGFRA, PIKFYVE, PKN2, PLBD2, PLCB3, PLSCR4, PPP1R21, PPP1R37, PPP2R5E, PRKCSH, PSEN1, PSMD14, PTPRJ, RAB13, RAB5B, RAB9A, RFT1, RHOG, RPS6KC1, RUFY2, SLC11A2, SLC12A2, SLC20A1, SLC20A2, SLC30A1, SLC33A1, SLC38A1, SLC39A14, SLC4A7, SLC6A15, SLC9A9, SLCO4A1, SMPD1, SNAP23, SNX17, SNX8, SORT1, STAM, STARD3NL, STK39, STON2, STX10, STX3, STX6, STX8, TAP1, TAP2, TBC1D23, TENM3, TMED2, TMEM106B, TMEM237, TMEM245, TMEM87B, TNPO3, TPCN1, TRAP1, TTC27, TTYH3, TULP3, UBE3C, USP12, UTP6, VAMP7, VASN, VEPH1, VIPAS39, VPS16, VPS26B, VPS8, VTI1B, WDR13, WDR20, WDR48, WDR7, YARS1, ZDHHC5, ZFYVE9

Column: 40478_2023_1673_MOESM3_ESM.xlsx-EMP3_N47A_GAP-TagRFP--Unnamed_10
Caption: Mass spectrometry analysis of streptavidin pull-downs identified a total of 217 EMP**3**  Additional file 3. Perseus analysis of the BioID2 mass spectrometry data
Genes (107): ACBD3, ACP2, AIFM1, AKAP10, ALG2, ANKRD27, AP1M1, APPL1, ARFIP2, ATP1B1, ATP2C1, ATP6V1B2, ATP9A, BECN1, BNIP2, C1GALT1C1, CANT1, CD70, CLCC1, CNNM3, CNTNAP1, COG6, CYRIB, DAGLB, DOP1B, EIF2B5, EMC2, EMP3, EPDR1, FAM177A1, FAP, FHIP1A, FYCO1, GCC1, GMPPB, GPD2, HLA-DRA, HSDL1, ICMT, LAMTOR1, MAGT1, MAN2B1, MFN2, MIOS, MRC2, MRPL14, NDUFB10, NDUFB9, NDUFV1, OCRL, OSBPL9, OSTC, PDGFRA, PIGU, PIKFYVE, PLD3, PPP1R21, PPP1R37, PRKCSH, PRMT7, PSMD14, RAB35, RAB5B, RAB9A, RABGAP1, RPS6KC1, RUFY1, RUFY2, SCAMP2, SERPINE2, SLC20A1, SLC30A7, SLC33A1, SLC9A9, SMAP1, SNX29, SNX8, SORT1, STAM, STARD3NL, STX6, TAP1, TBC1D23, TMED1, TMED2, TMEM106B, TMEM126A, TMEM87B, TPCN1, TPD52L2, TRAP1, TTC27, TTYH3, TUBGCP3, USP12, UVRAG, VAMP7, VDAC3, VIPAS39, VPS11, VPS26B, VPS8, VTI1B, WDR13, WDR7, WDR91, ZFYVE9

Column: 40478_2023_1673_MOESM3_ESM.xlsx-Compiled_List_of_BioID2_hits-EMP3_WT_vs_TagRFP; 40478_2023_1673_MOESM4_ESM.xlsx-EMP3_WT_vs_TagRFP-display_name
Caption: Mass spectrometry analysis of streptavidin pull-downs identified a total of 217 EMP**3**  Additional file 3. Perseus analysis of the BioID2 mass spectrometry data
Genes (209): ABCC1, ABCE1, ACAD9, ACADSB, ACP2, ADAM9, ADD3, AGFG1, AGFG2, AIFM1, ALCAM, ALDH7A1, APBB2, APOB, APPL1, ARFGEF2, ARFIP2, ARHGAP1, ATG9A, ATP13A3, ATP1A1, ATP2A2, ATP2B1, ATP2C1, ATP5F1B, ATP5ME, ATP7A, BAIAP2, BLTP3B, BNIP2, BRAT1, CAV1, CD151, CD276, CD44, CD47, CDC42BPB, CDC50A, CDH2, CERS2, CHMP7, CLINT1, COLEC12, CPD, CSPG4, CTNND1, DAG1, DCPH1, DLG1, DNAJC11, DOCK10, ECE1, EGFR, EHD4, ELOVL1, EMP3, EPB41L1, EPB41L2, EPDR1, EPHA2, ERBIN, ERGIC3, ERH, ERLIN1, ERLIN2, FAM91A1, FLOT1, FLRT2, GAB1, GHDC, GJA1, GLB1, GNS, GPAT4, GPR176, HACD3, HACL2, HLA-C, IGF2R, IL6ST, IMMT, ITGA2, ITGA3, ITGA5, ITGA6, ITGAV, ITGB1, ITGB5, ITSN2, KDSR, KIAA0319L, LAMTOR1, LLGL1, LRBA, LRIG1, LRP1, LRRC8A, MAN2B1, MFN2, MINK1, MMS19, MRC2, MSN, MYADM, MYH9, NCAM2, NDUFV3, NECTIN3, NF2, NIBAN1, NIBAN2, NOTCH2, NPC1, NRM, PAK2, PANX1, PCDH7, PEAK1, PFN2, PHACTR4, PHB2, PICALM, PIGS, PIKFYVE, PLBD2, PLPP3, PPFIA1, PPFIBP1, PSEN1, PSMA1, PTPRJ, RAB13, RAB27A, RAB27B, RAI14, RALA, RELCH, REPS1, RFT1, RHOG, ROBO1, RPS6KC1, SCAMP3, SH3BP4, SLC12A2, SLC16A3, SLC1A5, SLC20A1, SLC20A2, SLC2A1, SLC30A1, SLC35B2, SLC38A1, SLC38A2, SLC39A14, SLC3A2, SLC4A7, SLC7A5, SLCO4A1, SNAP23, SNAP29, SNTB2, SNX1, SNX17, SNX2, SNX6, SNX8, SORT1, STARD3NL, STEAP3, STX10, STX12, STX3, STX8, SUN2, TAP1, TAP2, TBC1D5, TENM3, TFRC, TM9SF3, TMCO4, TMEM165, TMEM237, TMEM245, TNPO1, TPD52L2, TULP3, UQCR10, UTRN, VAMP7, VASN, VDAC2, VEPH1, VIPAS39, VPS26B, VPS35, VPS50, VPS51, VPS52, VPS53, VTI1B, WDR11, WDR13, WDR48, WDR7, ZDHHC5, ZFYVE16, ZFYVE9

Column: 40478_2023_1673_MOESM3_ESM.xlsx-Compiled_List_of_BioID2_hits-EMP3_WT_vs_GAP-TagRFP
Caption: Mass spectrometry analysis of streptavidin pull-downs identified a total of 217 EMP**3**  Additional file 3. Perseus analysis of the BioID2 mass spectrometry data
Genes (202): ABCE1, ACADSB, ACP2, ACSL3, ADRM1, AGFG1, AIFM1, ALDH7A1, AP1M1, AP2B1, AP3B1, APPL1, ARFGAP1, ARFGAP3, ARFGEF2, ARFIP2, ARHGAP1, ATP1A1, ATP1B3, ATP2A2, ATP2C1, ATP5F1A, ATP5F1B, ATP5F1C, ATP5ME, ATP5PD, ATP6V1A, BECN1, BLTP3B, BNIP2, CCDC47, CD44, CD47, CERS2, CHMP6, CIP2A, CLCC1, CLGN, CLINT1, COLEC12, COPG2, CPD, CPT1A, CYRIB, DAG1, DDOST, DENND4C, DHX15, DNAJC11, DNAJC13, ECE1, EIF2B3, EIF2B5, ELOVL1, EMP3, EPDR1, ERH, FAM114A2, FAM91A1, FKBP15, FN1, FYCO1, GLB1, GLG1, GOLGA4, GOLM2, GPAA1, GPAT4, GPD2, HACD3, HM13, HMGA1, HNRNPA0, HOOK3, HSD17B12, IGF2R, IMMT, IPO4, ITSN2, KIAA0319L, KIF13A, KIF5B, KPNB1, LAMTOR1, LRBA, LRP1, LSM14A, MAN2B1, MFN2, MMS19, MRC2, MSN, MYH9, NCDN, NCLN, NDUFB10, NDUFV1, NDUFV3, NNT, NOMO1, NSF, OSBPL11, OSTC, PGM3, PGRMC2, PHB1, PHB2, PICALM, PIGS, PIK3C3, PIKFYVE, PLD3, PSMA1, PTPN1, RAB11FIP5, RAB14, RAB35, RAB6A, RABGAP1, RALA, RELCH, REPS1, RPS5, RPS6KC1, RRM2, RTN4, RUFY1, SACM1L, SCAMP2, SCAMP3, SCFD1, SCFD2, SCYL2, SEC61A1, SEPTIN7, SERPINE2, SFXN3, SH3GL1, SLC20A1, SLC35B2, SLC38A2, SLC3A2, SLK, SMAP1, SNAP29, SNX1, SNX2, SNX29, SNX6, SNX8, SORT1, SPAG9, SPART, SPTLC1, SRP54, SRPRB, STARD3NL, STEAP3, STT3A, SUN2, SURF4, SYNJ1, TAP1, TBC1D5, TFRC, THY1, TJP1, TM9SF2, TM9SF3, TMED4, TMEM165, TMEM33, TMEM43, TMPO, TPD52L2, TPP1, TRIP11, UFL1, UGDH, UVRAG, VAMP7, VAPA, VAT1, VDAC2, VDAC3, VIPAS39, VPS26B, VPS35, VPS51, VPS53, VTI1B, WASHC3, WASHC4, WASHC5, WDR11, WDR13, WDR7, WDR91, WLS, YWHAB, ZFYVE16, ZFYVE9

Column: 40478_2023_1673_MOESM3_ESM.xlsx-Compiled_List_of_BioID2_hits-EMP3_N47A_vs_TagRFP
Caption: Mass spectrometry analysis of streptavidin pull-downs identified a total of 217 EMP**3**  Additional file 3. Perseus analysis of the BioID2 mass spectrometry data
Genes (244): ACAD9, ACBD3, ACP2, ADAM9, ADD3, AGFG1, AGFG2, AIFM1, AKAP10, ALG2, ALG3, ANKRD27, APBB2, APPL1, ARFGEF2, ARFIP2, ARHGAP1, ATP13A3, ATP1B1, ATP2B1, ATP2C1, ATP6AP1, ATP6V1B2, ATP7A, ATP9A, BAIAP2, BLTP3B, BNIP2, BRAT1, CANT1, CAV1, CD151, CD276, CD44, CD47, CD70, CDC42BPB, CDC50A, CDH2, CDH6, CLINT1, CLNS1A, CNNM3, CNTNAP1, COLEC12, CPD, CSPG4, CTNNAL1, CTNND1, DAB2, DAG1, DAGLB, DCPH1, DDR2, DLG1, DNAJC7, DOCK10, ECE1, EGFR, EHBP1, EMC2, EMP3, EPB41, EPB41L1, EPB41L2, EPB41L3, EPDR1, EPHA2, FAM177A1, FAP, FHIP1A, FIBP, FLOT1, FLRT2, FRS2, GAB1, GCC1, GHDC, GJA1, GNS, GPR176, HACL2, HEG1, HLA-A, HLA-C, HLA-DRA, HSDL1, ICMT, IGF2R, IL6ST, ITGA2, ITGA3, ITGA4, ITGA5, ITGA6, ITGAV, ITGB1, ITGB5, ITSN2, KDSR, KIAA0319L, LAMTOR1, LLGL1, LPCAT3, LRBA, LRIG1, LRP1, LRRC8A, MAN2B1, MAP4K2, MFN2, MINK1, MRC2, MRPL14, MYADM, NCAM2, NDUFA12, NDUFB9, NDUFV2, NECTIN3, NF2, NIBAN1, NIBAN2, NOTCH2, NPC1, OCRL, PACSIN2, PAK2, PANX1, PCDH7, PDGFRA, PHACTR4, PICALM, PIKFYVE, PKN2, PLBD2, PLCB3, PLPP3, PLSCR4, PPFIA1, PPFIBP1, PPP1R21, PPP1R37, PPP2R5E, PRKCSH, PSEN1, PSMD14, PTPRJ, RAB13, RAB27B, RAB5B, RAB9A, RELCH, RFT1, RHOG, ROBO1, RPS6KC1, RUFY2, SCAMP3, SH3BP4, SLC11A2, SLC12A2, SLC16A3, SLC1A5, SLC20A1, SLC20A2, SLC2A1, SLC30A1, SLC33A1, SLC35B2, SLC38A1, SLC38A2, SLC39A14, SLC3A2, SLC4A7, SLC6A15, SLC7A5, SLC9A9, SLCO4A1, SMPD1, SNAP23, SNAP29, SNX1, SNX17, SNX2, SNX6, SNX8, SORT1, STAM, STARD3NL, STEAP3, STK39, STON2, STT3A, STX10, STX12, STX3, STX6, STX8, TAP1, TAP2, TBC1D23, TBC1D5, TENM3, TFRC, TMED2, TMEM106B, TMEM165, TMEM237, TMEM245, TMEM87B, TNPO1, TNPO3, TPCN1, TPD52L2, TRAP1, TTC27, TTYH3, TULP3, UBE3C, USP12, UTP6, VAMP7, VASN, VDAC2, VEPH1, VIPAS39, VPS16, VPS26B, VPS35, VPS50, VPS51, VPS53, VPS8, VTI1B, WDR11, WDR13, WDR20, WDR48, WDR7, YARS1, ZDHHC5, ZFYVE16, ZFYVE9

Column: 40478_2023_1673_MOESM3_ESM.xlsx-Compiled_List_of_BioID2_hits-EMP3_N47A_vs_GAP-TagRFP
Caption: Mass spectrometry analysis of streptavidin pull-downs identified a total of 217 EMP**3**  Additional file 3. Perseus analysis of the BioID2 mass spectrometry data
Genes (179): ABCE1, ACBD3, ACP2, AGFG1, AIFM1, AKAP10, ALG2, ANKRD27, AP1M1, AP2B1, AP2S1, APPL1, ARFGAP1, ARFGEF2, ARFIP2, ARHGAP1, ATL3, ATP1B1, ATP2C1, ATP5F1B, ATP6V1B2, ATP9A, BECN1, BLTP3B, BNIP2, C1GALT1C1, CANT1, CD44, CD47, CD70, CLCC1, CLINT1, CNNM3, CNTNAP1, COG6, COLEC12, CPD, CYRIB, DAB2, DAG1, DAGLB, DOP1B, ECE1, EIF2B5, EMC2, EMP3, EPDR1, EPS15L1, FAM114A2, FAM177A1, FAM91A1, FAP, FCHO2, FHIP1A, FKBP15, FYCO1, GCC1, GMPPB, GPD2, HLA-DRA, HOOK3, HSDL1, ICMT, IGF2R, ITSN2, KIAA0319L, LAMTOR1, LRBA, LRP1, MAGT1, MAN2B1, MFN2, MIOS, MRC2, MRPL14, NDUFB10, NDUFB9, NDUFV1, NPC1, OCRL, OSBPL9, OSTC, PDGFRA, PICALM, PIGU, PIK3C3, PIKFYVE, PLD3, PPP1R21, PPP1R37, PRKCSH, PRMT7, PSMD14, PTPN1, PTPN23, RAB27B, RAB35, RAB5B, RAB9A, RABGAP1, RALA, RBSN, RELCH, RPS6KC1, RTN4, RUFY1, RUFY2, SCAMP2, SCAMP3, SCFD1, SCYL2, SEC61A1, SERPINE2, SLC16A3, SLC1A5, SLC20A1, SLC2A1, SLC30A7, SLC33A1, SLC35B2, SLC38A2, SLC9A9, SMAP1, SNX1, SNX2, SNX29, SNX6, SNX8, SORT1, SPAG9, SRPRB, STAM, STARD3NL, STEAP3, STT3A, STX12, STX6, SURF4, TAP1, TBC1D23, TBC1D5, TFRC, TM9SF2, TMED1, TMED2, TMEM106B, TMEM126A, TMEM165, TMEM87B, TMPO, TPCN1, TPD52L2, TPP1, TRAP1, TTC27, TTYH3, TUBGCP3, USP12, UVRAG, VAMP7, VDAC3, VIPAS39, VPS11, VPS26B, VPS35, VPS45, VPS51, VPS8, VTI1B, WASHC3, WASHC4, WASHC5, WDR11, WDR13, WDR7, WDR91, WLS, ZFYVE16, ZFYVE9
